Gene lists read by software from the paper's tables and supplementary files (Rummagene). Names were converted to human gene symbols, whatever the organism studied; row order is not kept.

Genes (9): ARHGEF4 HYCC1 LGR5 MLKL OR4X2 OR51G1 PRUNE2 ZFC3H1 ZFHX4
Column: 41380_2022_Article_1483.nxml--Gene
Caption: were assessed with Fisher’s exact tests. A total of nine genetic markers, located within FAM**1**  Summary statistics of identified rare coding variantsCaseFAM126AZFHX4LGR5ZFC3H1OR51G1OR4X2ARHGEF4PRUNE2MLKL

Paper: PMC9135624
